Source: Rummagene, which extracts columns of genes from supplementary tables. Genes are given as human symbols even where the study used another organism, and not in the table's order.

Genes (343): POP4, MYO1G, KIF14, IMPA1, NPC1, ABLIM1, FOXO3, TVP23C, CADM1, CDC14B, PALS2, DKK1, PTP4A1, NIFK, CXCL3, CLDN7, SMC4, MRPS23, MYO5A, HSPA8, NIBAN1, DNAJC13, UTRN, HSD17B11, SCD, RPS12, CISD2, PPA2, TAB2, PTPN13, ZNF320, APC, UGP2, AFF4, VBP1, HECTD4, TREX2, RFX7, MMP1, ZNF573, RHOBTB3, ASXL2, UMPS, SAAL1, SYNE1, GTF3A, SELENOT, LOC102724428, PRDX1, NGDN, NCOR1, FGD6, GNE, MRPL17, UAP1, KMT2A, S100A2, METTL14, TMEM267, RSPO3, TFAP2C, RNF43, HAUS1, DNAJC25-GNG10, TNRC6A, ANKRD33B, SEC11C, CENPQ, ANTXR1, ZSCAN20, FUNDC2, MYNN, RWDD1, S100A3, TFPI2, SQLE, NAPSA, CGRRF1, MACF1, L3HYPDH, KRTCAP3, AQP3, OASL, NMD3, COMMD8, PSMB1, LDHB, NAA20, NOL11, CHD7, EFCAB14, NDUFB6, SLPI, KIAA1958, STEAP1, TMEM126A, GALNT3, RPS18, ZFAND1, MARF1, ZNG1C, KAT2B, PDCL3, AKR1C2, SRGAP2B, LCOR, RGS2, IL24, PFKFB2, ANO6, ZNF606, S100A4, ZNF318, CYP51A1, IL33R, EPG5, MRPL32, ZNF106, EXOSC1, WFDC2, ANXA2, BLOC1S2, KDM5A, ZNF391, SPMIP4, PNPLA3, CYBRD1, NGF, COX7C, NUP35, PRKACB, DIABLO, ASH1L, PIK3AP1, RBM3, BLTP3A, GLIPR1, CCDC184, LPP, UBXN7, SARNP, TMC5, RABGGTB, SLIRP, SLC35A1, IFIT2, KYNU, SNX4, RIGI, CAPZA2, TRIAP1, PPIA, DLC1, ARHGAP31, LAMTOR5, NUDCD1, PBDC1, CMSS1, EEF1AKMT1, DNAJB4, VTA1, RPS4X, SRP14, ATP8B1, EIF3E, PSMA5, ZNF32, PTPN14, ANK2, CDK13, CCT6A, TPTEP2-CSNK1E, OGA, SRSF3, TLL2, HMBOX1, C2CD2, MYLK, DYNC1H1, FBXO11, NUDT4B, MAP1B, EIF2AK2, UBR4, RAB38, PSMA6, SIK1, RAPGEF2, PPP2R3C, TEAD1, MRPL1, WFDC3, PRRC2C, MMADHC, NRG4, TTLL7, NR2C2, PLEKHM3, CDHR1, PI3, RPL23A, VDAC3, NR4A2, NDUFAF5, RLIG1, UBA3, BMP4, SORL1, ZBTB37, TXN, COMMD10, PSMA4, MDH1, AAK1, FCHSD2, TOP2A, NR4A3, POLR2J3, CKAP2L, INSIG1, TVP23B, DCPH1, SLC4A8, UBE2W, SEPTIN11, LSM1, SPINK2, HDDC2, MKI67, NEO1, CBX5, SETD9, PHLDB2, CIT, ALDH1L2, PDCD10, SNRPB2, AKAP12, ACTR6, NDUFAB1, FOXO1, THSD4, KNL1, NOTCH1, NDUFA5, AFF1, CASP3, BCL2A1, STEAP1B, S100A9, RPS13, RPP40, PSMC1, CXCL8, ABHD10, HAT1, ITPR2, COPS8, FMO4, SOS2, RBL2, CRBN, SASH1, MVD, SPICE1, PSMA1, RPS4Y1, OSTC, PEAK1, FASN, SRGAP1, KIF3B, TCF12, TRIO, CASP8AP2, CASP4, RPL10A, MBIP, HERC5, TJP1, DAD1, WNK1, GMFB, LRRFIP1, AAMDC, MFSD6, TBC1D19, ALG14, CBX3, THBS1, CRIM1, SETD2, ZBTB21, PWP1, HELZ2, ARFGEF2, CBL, LAD1, ASAP1, DCAF13, C3orf38, CNBP, IQGAP1, ARHGEF12, NFIB, PSMA3, NPM1, MORF4L2, ZNF280C, PNP, CCNB1IP1, FAM162A, TRAK1, ATP5F1C, TEX30, EPCAM, TRIM34, OPA1, CCT8, IGFBP3, S100A16, CABLES2, MAP2K6, RBM45, CKAP5, CYP24A1, ALS2, INSR, ADGRG2, SMYD2, ST14, PMF1-BGLAP, RAN, MTHFS, MRPL15, HAUS7, NME1-NME2, CCNC, IRF9, MRPL47, PPM1E, PTCH1, CETN2
Column: 41420_2022_939_MOESM4_ESM.xlsx-Sheet1-ID
Caption: FC > 0.5 were upregulated when METTL14 was knocked down in tumor cells (Fig. **3**)  Supplementary Table 3

Genes (339): CXCL8, SLC4A8, UMPS, SLC35A1, IFIT2, ITPR2, CCT6A, SRSF3, RPS13, RABGGTB, ADGRG2, NR4A3, SLPI, KNL1, PSMA5, THSD4, SAAL1, TXN, GTF3A, AQP3, CASP3, TPTEP2-CSNK1E, PRDX1, DCPH1, NFIB, TMEM126A, COMMD10, IL24, ST14, UBE2W, INSIG1, NR2C2, CYBRD1, RAN, CCDC184, DLC1, LAD1, RLIG1, PLEKHM3, EIF2AK2, VTA1, AKR1C2, HELZ2, IL33R, HAUS1, NIBAN1, TCF12, ABLIM1, OASL, UBR4, MKI67, PTCH1, EIF3E, ZNF280C, ZNF320, S100A9, RHOBTB3, ZNF391, ANKRD33B, SNX4, TAB2, RBM3, ZNF106, NPM1, FCHSD2, MARF1, SETD9, VBP1, MAP2K6, STEAP1B, MMP1, CKAP5, FOXO1, CHD7, AAMDC, RAB38, SQLE, TTLL7, C2CD2, ZNF573, DNAJC13, PPA2, STEAP1, NEO1, TNRC6A, HAUS7, TLL2, GMFB, ARHGAP31, BCL2A1, IGFBP3, IMPA1, MRPL47, EPCAM, PSMA6, LCOR, CMSS1, TRIM34, TBC1D19, TVP23C, UGP2, ZNF318, HERC5, CGRRF1, NDUFAB1, MACF1, CXCL3, LPP, NCOR1, EPG5, PSMA4, SOS2, OGA, ASH1L, FBXO11, CNBP, EFCAB14, RBM45, NRG4, ANO6, NUDCD1, HDDC2, EXOSC1, NOL11, PPM1E, FGD6, NDUFAF5, NGDN, DIABLO, IRF9, PBDC1, TRIO, KRTCAP3, CBX3, PI3, SRP14, THBS1, AFF4, CIT, BLTP3A, MYO5A, AKAP12, UBA3, TOP2A, SLIRP, RPS12, ALDH1L2, SCD, NMD3, CISD2, AAK1, BMP4, CKAP2L, RIGI, SORL1, ALS2, COPS8, RFX7, CABLES2, OSTC, DYNC1H1, SETD2, RPS18, CETN2, IQGAP1, L3HYPDH, TFPI2, ZNF32, CDK13, RPS4X, MRPL15, MORF4L2, NUDT4B, EEF1AKMT1, MYLK, NOTCH1, PNP, LRRFIP1, SYNE1, SNRPB2, TREX2, PEAK1, SMYD2, PHLDB2, ABHD10, ASXL2, MRPS23, PSMA3, SMC4, ANK2, TJP1, TRAK1, KYNU, KAT2B, AFF1, TFAP2C, POLR2J3, ZBTB37, NME1-NME2, ARFGEF2, MYO1G, SPINK2, RPL10A, CYP51A1, MBIP, RPS4Y1, ALG14, RNF43, SELENOT, DNAJC25-GNG10, DAD1, ARHGEF12, NUP35, SEC11C, TRIAP1, ZNF606, S100A16, UBXN7, NR4A2, SPMIP4, FMO4, CRBN, CBL, SRGAP2B, HMBOX1, KDM5A, CASP4, CENPQ, SARNP, RSPO3, NIFK, CDC14B, KMT2A, NDUFB6, GLIPR1, NPC1, FASN, CAPZA2, BLOC1S2, GALNT3, CRIM1, CBX5, NAA20, HAT1, LSM1, RBL2, PSMA1, HSD17B11, CCNC, TVP23B, MRPL17, CYP24A1, CADM1, ZBTB21, ATP8B1, NDUFA5, ZSCAN20, PTP4A1, CCNB1IP1, RGS2, MFSD6, MTHFS, MDH1, PDCL3, MRPL1, PSMC1, WFDC3, ASAP1, ATP5F1C, PIK3AP1, PMF1-BGLAP, MAP1B, PTPN13, COX7C, PFKFB2, ANTXR1, GNE, FOXO3, PPIA, OPA1, DCAF13, UTRN, LDHB, C3orf38, DNAJB4, PRKACB, METTL14, LAMTOR5, SPICE1, S100A3, TMEM267, SASH1, WFDC2, MMADHC, APC, CASP8AP2, CCT8, MRPL32, SRGAP1, KIF14, PRRC2C, WNK1, RWDD1, TMC5, DKK1, HSPA8, S100A2, MYNN, CLDN7, SIK1, RPL23A, POP4, RPP40, ANXA2, PWP1, ACTR6, FAM162A, KIF3B, PTPN14, PNPLA3, NAPSA, UAP1, INSR, PSMB1, TEX30, FUNDC2, HECTD4, RAPGEF2, COMMD8, KIAA1958, VDAC3, ZFAND1, S100A4, PDCD10, PPP2R3C, TEAD1, MVD, CDHR1, NGF
Column: 41420_2022_939_MOESM4_ESM.xlsx-Sheet1-Symbol
Caption: FC > 0.5 were upregulated when METTL14 was knocked down in tumor cells (Fig. **3**)  Supplementary Table 3

Genes (237): PPP1R26, ZNF623, PNISR, HPCAL1, TSC22D2, NUMA1, RBM4, EZR, IRF2BP2, PLEKHA5, DYNC1H1, RHOF, PRRC2C, KMT2A, TACC3, CHD2, ATRX, ARID1B, FRS2, CHD6, SPTAN1, BCL2L13, DSP, EXT1, BRWD3, STUB1, C3orf38, SPTBN1, RRP1, PCNT, ZNF644, VPS13D, HTATSF1, FAM111A, TTLL5, TXNL4B, PARP14, CDK12, PDE7A, GMEB1, DTX2, TAPBP, SBF2, RNF6, ARGLU1, PTMA, MSN, AFF4, PRRC2A, TRIO, ZNF638, PHF23, SP1, ETV3, ZHX3, TRIM56, PALM2AKAP2, MCPH1, MFAP3, ZNF609, TIAM2, SREK1, CANT1, ANKHD1-EIF4EBP3, ZNF263, ARHGAP35, ARL6IP4, TAF15, ENTPD1, EIF4G1, ASH1L, GCC1, TANC1, FOXA1, PCNX4, GNA13, ABCC1, SRGAP1, THAP11, MAP4K4, DKC1, SCN9A, ZSWIM6, N4BP2L2, MED11, PROCA1, SPRING1, USF3, AHNAK, WBP1L, CCDC124, SYNE2, REST, RPL36, ZBTB33, RBM15B, DDX42, SOCS4, RPL19, AATF, SON, HRNR, KDM5A, ZBED6, RRBP1, USP10, URGCP, MUC1, KMT2B, NFE2L1, ZBTB18, CRK, C1GALT1, ZNF544, SYT12, CITED2, BCL2L1, GALNT7, ANKRD11, CEP350, LURAP1L, IFNAR2, PRP4K, MACF1, FOXN3, KAT6B, RNF111, TNFAIP1, NIPBL, DAB2IP, GOLGA3, CALM3, AFDN, DAG1, MBD1, PTPRF, COL18A1, SART1, QRICH1, WDR20, ZC3H18, NINJ1, MYH9, SETD5, CSNK1D, FAM193A, PDP1, ZNF407, MED13L, TET2, KBTBD2, RSPRY1, LATS2, EML4, VEGFA, SERTAD2, RBM25, SUMF2, TRIM44, GOLGA4, SPECC1L, NSD1, PHF3, ST3GAL2, KRT7, PLEKHO1, FAM217B, ANKHD1, SRSF11, LMTK2, RBM14-RBM4, PNN, ZNF337, CALR, APOL6, H1-4, CHSY1, BCL9L, EVL, PKP4, EHMT1, ZBTB7B, BHLHE40, RBM33, TNS3, RPL7A, EP300, BPTF, HSPA1A, ZBTB16, FZD4, PRRC2B, EWSR1, FLNA, KMT5B, APBB2, PHF12, KDM5C, SHOC1, NDUFV3, CNOT12, GTF3C1, ASXL1, EPN2, LUC7L3, THBS1, DEDD, SHROOM3, SP3, KANSL1, ARID2, SPRED1, MUCL3, TMCC3, CREBZF, HDAC6, TIPARP, DCUN1D3, RB1CC1, TSPYL1, KCNQ3, TBC1D9B, PLEC, CYBC1, PRKDC, FAM13A, TACC2, RBM12B, ARHGAP21, CALD1, ZNF713, CEP250, RPRD2, KLF5, POGZ, C1RL, ZC3H11A
Column: 41420_2022_939_MOESM6_ESM.xlsx-Sheet1-name
Caption: m6A motif enriched in our detected peaks (Fig. 3D). In total, MeRIP-seq analysis identified **5**  Supplementary Table 5

Paper: PMC8967870
